Gene lists read by software from the paper's tables and supplementary files (Rummagene). Names were converted to human gene symbols, whatever the organism studied; row order is not kept.

Genes (9): ABL2, BZW2, CALU, CERS2, FBXO32, MLXIP, MTDH, PLD3, SULF1
Column: 13046_2019_Article_1190.nxml--Genes
Caption: of miRNAs via identifying direct target genes. Three mucosal nevi as negative control and 2**3**  Upregulated genes in mucosal melanoma tissues were predicted by prediction software packages as potential target genesMTDHCALUSULF1FBXO32BZW2ABL2PLD3MLXIPCERS2

Paper: PMC6532197
